Paper: PMC11803025
Source: Rummagene, which extracts columns of genes from supplementary tables. Genes are given as human symbols even where the study used another organism, and not in the table's order.

Column: 12672_2025_1859_MOESM1_ESM.docx-1-Official_Symbol_Interactor_A
Genes (37): AK1, AK2, AK4, APEX1, ARSK, B3GNT2, BCAR1, CACNA1A, CALR3, CALU, CANX, CDK7, CKMT1B, DGUOK, E2F4, ELAVL1, FAHD1, H2AX, LMBR1L, LRRC59, LYPLA1, LYPLAL1, PDIA4, PLD4, SEC61B, SOD1, SUMF2, SYNE3, TGOLN2, TMEM106B, TRIAP1, TRIM67, TXNDC12, VCP, ZDHHC17, ZFYVE9, ZRANB1

Column: 12672_2025_1859_MOESM1_ESM.docx-1-Official_Symbol_Interactor_B
Genes (17): ABHD11, AK3, ANKRD40, APOD, CCT3, CCT6B, CLU, COA4, DYNC2I2, FBXW7, FUBP3, GRHPR, HSPA2, MSRB2, SUMF2, TUBA1A, TXN2
